Gene lists read by software from the paper's tables and supplementary files (Rummagene). Names were converted to human gene symbols, whatever the organism studied; row order is not kept.

Genes (5): ITGA1, TRPM2, ITGB1, ITGAV, ITGB5
Column: 41598_2022_25138_MOESM1_ESM.pdf-21-Unnamed_2
Caption: TRPM2 is highly expressed in many malignancies compared to normal tissues (Fig. **1**)  Supplementary Information

Paper: PMC9709080
